Paper: PMC11565812 (part 4 of 4)
Gene lists read by software from the paper's tables and supplementary files (Rummagene). Names were converted to human gene symbols, whatever the organism studied; row order is not kept.

Column: media-2.xlsx-Down_regulated_genes_in_both-SYMBOL
Genes (42): ZNF544, PGAP4, PDE10A, KCNT2, TCEAL8, GNAI1, LRRC34, H4C13, GFRA1, CACNA2D1, BRSK2, TMEM132B, TAFA5, SEMA3C, MYH14, NKX6-2, CADM3, NRN1, CPT1C, SLIT1, ARSI, CADPS2, PID1, NNAT, GLMP, GALNT18, H3C3, DNAJC15, TAGLN, H2BC3, MAOA, LRRC2, CLDN1, ZNF469, HECW2, TSPYL5, ZDBF2, CIITA, IGFBP3, PPCS, CAMK2A, ARMCX4

Column: media-2.xlsx-Up_regulated_genes_in_both-GENEID; media-2.xlsx-Up_regulated_genes_in_both-SYMBOL
Genes (37): HS3ST1, MGMT, NELL2, PKIB, CHRM4, SPARCL1, NRG1, FGF13, CALCRL, PGAM2, A2M, PCDH17, ADGRL4, GBP2, GRIA3, TNFAIP3, SELENOP, FAP, FILIP1, SAMD9L, IFI44L, PRICKLE1, KCNJ9, SLFN5, TMEM132D, ANGPT1, B3GAT2, PTGDS, ACSBG1, RARB, ABCA8, ITGA8, GGT5, ZNF572, VCAM1, CYRIA, TTN
